Paper: PMC12517199
Gene lists read by software from the paper's tables and supplementary files (Rummagene). Names were converted to human gene symbols, whatever the organism studied; row order is not kept.

Column: jir-18-14023.nxml-Table_1-Name
Genes (6): ARTN, CCL2, GAPDH, LIFR, TGFB1, TNFSF14

Column: jir-18-14023.nxml-Table_2-Exposure_Gene_Name
Genes (6): CCL2, CCL28, CX3CL1, CXCL10, IL18, IL18R1

Column: jir-18-14023.nxml-Table_3-Exposure_Gene_Name
Genes (11): ARTN, CD40, CXCL9, IL17C, IL24, IL2RB, LIFR, PLAU, TGFB1, TNFSF11, TNFSF14

Column: jir-18-14023.nxml-Table_4-Exposure
Genes (5): CCL2, CCL28, CX3CL1, CXCL10, IL18
